Paper: PMC4149353 (part 6 of 7)
Gene lists read by software from the paper's tables and supplementary files (Rummagene). Names were converted to human gene symbols, whatever the organism studied; row order is not kept.

Column: pone.0102909.s008.xlsx-S_nigra_PD_DOWN_sig-Name
Caption: **Table S8**  DEG lists for RNAseq. (XLSX)  Click here for additional data file
Genes (2205): AADAT AASDHPPT AASS ABAT ABCA1 ABCA12 ABCA2 ABCA6 ABCA9 ABCC2 ABCD2 ABCG1 ABHD17B ABHD18 ABI3BP ABTB2 ACADSB ACBD7 ACCS ACER3 ACOT11 ACSBG1 ACSL3 ACSS3 ACTG2 ACVR1C ACY3 ADAM10 ADAM12 ADAM19 ADAM28 ADAMTS12 ADAMTS14 ADAMTS18 ADAMTS19 ADAMTS20 ADAMTS4 ADAMTS6 ADAMTSL1 ADAMTSL3 ADARB2 ADCY2 ADD3 ADGRB3 ADGRE1 ADGRE2 ADGRG5 ADGRG7 ADGRL3 ADGRV1 ADHFE1 ADNP ADNP2 ADSS1 ADSS2 AGA AGAP4 AGAP5 AGAP9 AGBL1 AGK AGMO AGO1 AGPAT4 AGTPBP1 AHR AHRR AIRE AK7 AKAP10 AKAP11 AKAP19 AKAP9 AKIRIN1 ALB ALDH1A3 ALDH1L1 ALDH1L2 ALDH6A1 ALDH7A1 ALG11 ALX3 ALX4 AMER2 AMOTL2 AMY2A AMY2B ANGPT1 ANGPTL1 ANGPTL4 ANGPTL7 ANKFN1 ANKIB1 ANKMY1 ANKRA2 ANKRD26 ANKRD33 ANKRD34B ANKRD36 ANKRD52 ANKS1B ANLN ANO4 ANOS1 ANXA9 AOC3 AP1G1 APH1B APOB AQP12B AQP4 ARAP2 ARFGEF3 ARGLU1 ARHGAP1 ARHGAP12 ARHGAP20 ARHGAP21 ARHGAP23 ARHGAP32 ARHGAP33 ARHGAP36 ARHGEF10 ARL13B ARL5B ARMC2 ARMCX4 ARRDC4 ART3 ART4 ARX ASAH2 ASAH2B ASB16 ASB5 ASGR2 ASH1L ASPA ASPM ASTE1 ASTN1 ASXL2 ASXL3 ATAD5 ATE1 ATF2 ATF7 ATF7IP ATG14 ATG4C ATL1 ATL3 ATM ATP10B ATP11A ATP13A4 ATP13A5 ATP1A2 ATP8A1 ATP8A2 ATP8B4 ATP9B ATRN B3GALT1 B3GNT5 BAHCC1 BAIAP3 BANK1 BARD1 BAZ2B BBS10 BBS2 BBS7 BBX BCKDHB BCL2A1 BCL9 BCOR BDP1 BEND2 BEST1 BICC1 BICD1 BICRAL BIRC6 BMP2K BMP8A BMP8B BMX BPTF BRAF BRINP2 BROX BRWD1 BRWD3 BTAF1 BTBD16 BTBD3 BTBD8 BTNL2 BUB1 C10orf90 C11orf21 C16orf96 C17orf107 C1QTNF8 C1orf141 C1orf198 C1orf94 C21orf58 C21orf91 C22orf23 C22orf42 C2CD4A C3orf70 C4A C4orf46 C9orf72 CA14 CA2 CA8 CABCOCO1 CACHD1 CACNA1D CACNA1G CACNA2D1 CACNA2D4 CACNG3 CADM1 CALB1 CALCR CAMK2A CAMKV CAPN13 CAPN9 CAPS2 CARF CARMIL1 CARNMT1 CARNS1 CASD1 CASP5 CASQ1 CASQ2 CASTOR2 CAT CATSPERE CATSPERT CAV3 CBARP CBLN4 CBX6 CCDC112 CCDC138 CCDC14 CCDC144A CCDC171 CCDC186 CCDC191 CCDC54 CCDC7 CCDC73 CCDC88A CCL20 CCL3 CCN5 CCNB3 CCNE2 CCNH CCNO CCP110 CCR1 CCR7 CCT6B CD1D CD200 CD226 CD36 CD69 CD72 CD9 CDC14B CDC20 CDC50B CDH1 CDH13 CDH19 CDH20 CDH4 CDK17 CDK8 CDKL5 CDKN2B CDNF CEACAM4 CECR2 CELF6 CEMIP CENPC CENPE CENPI CEP128 CEP162 CEP164 CEP170 CEP192 CEP290 CEP43 CEP83 CEP85 CEP97 CERCAM CES1 CFAP418 CFAP54 CFAP58 CFAP70 CFAP91 CFAP97 CFTR CH25H CHAF1B CHAMP1 CHD7 CHD9 CHRDL1 CHRM3 CHRM4 CHRNA2 CHRNA3 CHRNA6 CHRNA7 CHRNB3 CHSY3 CIITA CILK1 CILP CIP2A CIRBP CIT CLASP2 CLCA4 CLCC1 CLCN3 CLDN11 CLDND1 CLEC10A CLEC17A CLEC18C CLEC7A CLIC4 CLIC6 CLIP4 CLMN CLMP CLN8 CLPX CLTRN CLVS2 CMTM5 CNDP1 CNGA3 CNMD CNN1 CNNM4 CNOT9 CNP CNPY1 CNR1 CNTF CNTN1 CNTN2 CNTNAP2 CNTNAP3 CNTRL COA7 COG6 COL11A1 COL11A2 COL12A1 COL13A1 COL17A1 COL19A1 COL22A1 COL23A1 COL24A1 COL25A1 COL27A1 COL28A1 COL2A1 COL3A1 COL4A5 COL5A2 COL8A1 COMP CORO7 CPE CPEB2 CPEB4 CPED1 CPLANE1 CPLX2 CPNE4 CPNE7 CPOX CPXM2 CR1 CR2 CRB1 CRB2 CREB3L2 CREB5 CREBZF CREG2 CRHBP CRHR2 CRISPLD1 CRKL CRLF1 CRYM CSF2RB CSF3 CSGALNACT2 CSMD1 CSMD2 CSNK1A1 CSRNP3 CSTF2T CT45A3 CTBS CTDSPL2 CTNNA2 CTNNA3 CTSO CTSV CTTNBP2 CUEDC1 CUX2 CX3CR1 CXCL2 CXXC5 CXorf58 CYB5R5 CYBRD1 CYP2D6 CYP2E1 CYP2F1 CYP4F11 CYP4F12 CYP4F3 CYP7B1 CYSLTR1 DAB1 DAO DAPK1 DBF4B DBH DCAF16 DCAF17 DCAF7 DCANP1 DCC DCHS1 DCHS2 DCK DDAH1 DDC DDHD1 DDHD2 DDI2 DDN DDR2 DDX19A DDX21 DDX3X DDX4 DDX59 DEPDC7 DES DGKI DHFR2 DHRS2 DHTKD1 DHX35 DIAPH2 DICER1 DIO2 DIP2A DIP2B DIP2C DIPK1C DIPK2A DIRAS2 DIRAS3 DIXDC1 DKK2 DLEC1 DLEU7 DLG2 DLGAP2 DLX1 DMD DMGDH DMRT2 DMRTA2 DMTF1 DMXL1 DNAAF9 DNAH1 DNAH10 DNAH5 DNAH7 DNAH9 DNAJC10 DNAJC11 DNAJC28 DNAJC5G DNAJC6 DNM3 DOCK1 DOCK10 DOCK4 DOCK5 DOCK7 DOCK8 DOP1A DPF3 DPH6 DPP8 DPY19L3 DPY19L4 DPYD DRD1 DRD2 DSC2 DSCAML1 DSG1 DST DTHD1 DTNA DTWD2 DTX4 DUOX2 DUS4L DUSP10 DYDC1 DYNC2H1 EBF2 EBF3 EBLN2 ECD ECEL1 EDA2R EDIL3 EDNRB EEIG1 EEIG2 EFCAB3 EFCAB6 EFHB EFHC2 EFS EGFL6 EGLN3 EGR2 EGR3 EHF EIF1AX EIF3CL EIF5AL1 ELAPOR2 ELF2 ELF3 ELMO2 ELN ELOVL2 ELOVL5 ELP1 EME1 EME2 EMSY EMX2 EN1 ENDOU ENOSF1 ENPP2 ENPP4 ENTPD5 EP300 EP400 EPC1 EPG5 EPHA6 EPHB1 EPHB2 EPX ERAP1 ERBB3 ERBB4 ERBIN ERCC6L2 ERI2 ERN1 ESM1 ESR2 ETNPPL ETV1 ETV3 EVI2A EVI2B EXOC6B F3 FADS1 FAM107B FAM120C FAM124A FAM131B FAM13C FAM149A FAM156B FAM161A FAM163B FAM168A FAM170A FAM171B FAM177B FAM184A FAM184B FAM227B FAM53A FAM76B FAM81B FAN1 FANCB FANCM FASTKD3 FAT1 FAT3 FAT4 FBN1 FBN2 FBP2 FBXL22 FBXO36 FBXW8 FCGR1A FCRL5 FECH FEZF1 FEZF2 FFAR1 FGD2 FGF13 FGFR3 FGGY FHIT FIBCD1 FICD FIGN FILIP1 FIRRM FJX1 FKTN FLG FLRT2 FMN1 FMNL2 FMO2 FMO4 FNDC3A FNDC9 FNIP2 FOLH1 FOXA1 FOXA2 FOXD4L4 FOXG1 FOXN2 FPGT-TNNI3K FPR1 FPR2 FREM1 FREM2 FRK FRMD4A FRMD4B FRMD5 FRMPD1 FRRS1L FRYL FSD1L FSIP2 FUBP1 FUBP3 FUT4 FUT8 FUT9 FYB1 FZD5 GAB1 GABPB2 GABRA1 GABRA2 GABRA3 GABRA4 GABRA5 GABRG2 GABRG3 GABRQ GAD1 GAD2 GAL GALC GALNT3 GALNT4 GALNT6 GALNT7 GALNTL6 GANC GAP43 GARIN1A GARNL3 GASK1B GATA3 GATAD1 GATM GCA GCLC GCNT4 GDPD2 GDPGP1 GFM1 GFRA1 GIGYF2 GINM1 GINS4 GJA5 GJC3 GK GK5 GLB1L GLCE GLDC GLI2 GLIPR2 GLRA2 GLRA3 GLUL GM2A GMCL1 GNA11 GNA14 GNAI1 GNG2 GNMT GOLGA4 GOLGA8B GOLIM4 GOLM2 GPATCH11 GPATCH2L GPATCH8 GPD1 GPD2 GPHN GPHRB GPLD1 GPM6A GPM6B GPR107 GPR137C GPR141 GPR173 GPR176 GPR179 GPR183 GPR37 GPR45 GPR75 GPR75-ASB3 GPR84 GPR88 GPRASP1 GPRIN2 GPRIN3 GPSM2 GRAMD1B GREB1 GREB1L GREM1 GRHL3 GRIA1 GRIA2 GRID1 GRID2 GRIK4 GRIN2A GRIP1 GRK7 GRM1 GRM3 GRP GSAP GSDME GSTCD GTF2A1 GTF2A1L GTF2H2 GTF2H3 GTF2IRD2B GTF3C4 GTSF1 GYG2 H2AC15 H2BC18 H3C7 H4C16 H6PD HACD2 HACE1 HAMP HARBI1 HAUS3 HAVCR1 HBG1 HBG2 HCFC2 HDAC9 HEATR1 HEATR3 HEATR5A HEATR5B HECTD2 HECTD4 HECW2 HEPACAM HEPH HERC1 HERC2 HERC3 HES5 HESX1 HFE HGSNAT HHAT HHIP HIF1A HILPDA HIP1 HIPK3 HK2 HKDC1 HLTF HMGCS2 HMGXB4 HNRNPH2 HOATZ HOXD1 HPCAL4 HPD HPDL HPR HRH2 HRNR HS6ST3 HSD11B1 HSD17B12 HSD17B3 HSPA2 HSPB7 HTR2C HTR4 HTR7 HYCC1 HYDIN HYKK IBTK ICAM5 IDH2 IFNA13 IFT70A IFT80 IFT81 IGFN1 IGSF11 IKZF1 IKZF2 IKZF4 IKZF5 IL12A IL13RA2 IL17D IL1A IL1B IL1RAP IL1RAPL1 IL21R IL33 ILDR2 IMPACT IMPG1 INPP4B INSM1 INSYN2B INTS2 INTU IP6K3 IRF4 IRF6 IRF8 IRS4 ISM2 ISOC1 ISY1-RAB43 ITCH ITFG2 ITGA2 ITGA8 ITGA9 ITGB3 ITGB4 ITGB8 ITGBL1 ITIH3 ITM2C JAKMIP3 JMJD1C JPH1 JPH2 KAT2B KBTBD4 KBTBD7 KCNA3 KCNA5 KCNAB3 KCND3 KCNE1 KCNG4 KCNH1 KCNH3 KCNH8 KCNJ10 KCNK13 KCNK4 KCNN3 KCNV2 KCTD13 KCTD16 KCTD20 KCTD7 KDM6A KIAA1328 KIAA1586 KIAA1755 KIAA1958 KICS2 KIDINS220 KIF12 KIF13B KIF16B KIF20B KIF24 KIF5A KIFC1 KIRREL1 KIRREL2 KIRREL3 KLF13 KLF17 KLF7 KLHDC1 KLHL11 KLHL20 KLHL27 KLHL3 KLHL31 KLHL32 KLHL33 KLHL4 KLHL42 KLRC4-KLRK1 KMT2C KMT2E KMT5B KPNB1 KRABD2 KREMEN2 KRIT1 KRT81 KRT83 KRTAP5-1 KRTAP5-9 KSR1 KTN1 KYAT3 L3HYPDH L3MBTL4 LACC1 LACTB2 LAMA1 LAMB1 LAMP2 LANCL1 LATS1 LCA5 LCOR LDB1 LDB3 LDHAL6B LDLRAD3 LDLRAD4 LENG8 LGR4 LGR5 LHFPL5 LHX2 LHX4 LHX5 LHX9 LILRA1 LIMA1 LIN52 LINGO2 LIPC LIPE LIPT2 LLGL1 LMBRD2 LMLN LMO7 LMOD1 LMTK1 LMX1A LNPK LONP2 LONRF2 LPCAT2 LPGAT1 LRAT LRCH3 LRIG1 LRIG2 LRIG3 LRIT3 LRP1B LRP2 LRP6 LRRC17 LRRC3B LRRC40 LRRC43 LRRC4C LRRC55 LRRC7 LRRC8B LRRK1 LRRTM2 LSP1 LTN1 LY6G5B LYPD6B LYZ MAB21L3 MACF1 MAG MAGEA2 MAGEC3 MAGI1 MAGI2 MAMDC2 MAML2 MAN2A1 MAN2A2 MANEA MAP10 MAP3K12 MAP4K5 MAP7 MAPK8 MAPRE2 MARCO MARS2 MASP2 MAU2 MBD5 MBLAC2 MC4R MCC MCEE MCF2L2 MCM4 MDC1 MDN1 MED12L MED14 MED23 MEDAG MEGF10 MEGF9 MEIS1 MEIS2 MET METTL24 METTL2B METTL3 MFAP3L MFHAS1 MFSD8 MGA MGAT5B MGP MICAL2 MICU3 MIDEAS MIGA1 MINDY1 MKRN3 MLC1 MLXIP MMACHC MMEL1 MMP16 MOB3B MOG MON2 MOSPD2 MOXD1 MPDZ MPEG1 MPHOSPH9 MPPED1 MRI1 MROH7 MSTN MTBP MTCL1 MTCL3 MTM1 MTMR1 MTMR7 MTPN MTR MTRR MUC20 MUC3B MYBBP1A MYCN MYH11 MYH15 MYLK MYO18A MYO1E MYO1G MYO6 MYORG MYRF MYRIP MYSM1 NAA25 NAA40 NAALADL2 NAF1 NAIP NALCN NAPEPLD NAV2 NAV3 NBEA NBN NBPF10 NBPF11 NBPF3 NBPF9 NCAM2 NCAN NCAPH NCKAP1L NCKAP5 NCOA2 NCOA6 NDE1 NDNF NDST1 NDUFS1 NECAB1 NECAB2 NECTIN1 NECTIN3 NEK1 NEK10 NEK3 NELL1 NEO1 NEU3 NEUROD6 NEXN NF1 NFASC NFATC2 NFIX NHLRC3 NID2 NINJ2 NIPAL4 NKAIN2 NKTR NLGN1 NLGN3 NLGN4X NME1-NME2 NOD2 NOL4L NOP9 NOS2 NOTCH2 NOX4 NOXRED1 NPAT NPC1 NPFFR1 NPHP3 NPIPB3 NPNT NPPC NPR3 NPY NPY2R NR2C2 NR2E1 NR2F1 NR6A1 NRAP NRBP2 NSMF NT5DC1 NTRK2 NTSR1 NUDT12 NUF2 NUFIP1 NUP107 NUP153 NUP160 NUP54 NUTM2A NWD1 NXPH1 OAT OCA2 OLFML2B OMG OPALIN OPCML OR1F1 OR1L8 OR2H2 OR2K2 OR2L2 OR2T8 OR2W3 OR7E24 ORC2 OSBPL9 OSM OSTM1 OTUD4 OTUD7A OTUD7B OTX1 P2RX7 P2RY1 P2RY12 P2RY6 PABPC5 PACC1 PAH PALM2AKAP2 PAN3 PAPLN PAPPA PAPPA2 PAQR3 PARM1 PARP15 PAX5 PAX7 PBLD PCDH10 PCDH17 PCDH8 PCDHA11 PCDHA13 PCDHA2 PCDHA3 PCDHA4 PCDHA7 PCDHA8 PCDHAC1 PCDHAC2 PCDHB10 PCDHB15 PCDHB3 PCDHB4 PCDHB6 PCDHB8 PCDHGA1 PCDHGA10 PCDHGA11 PCDHGA12 PCDHGA2 PCDHGA3 PCDHGA4 PCDHGA5 PCDHGA6 PCDHGA7 PCDHGA9 PCDHGB1 PCDHGB2 PCDHGB3 PCDHGB6 PCDHGB7 PCDHGC4 PCDHGC5 PCK1 PCNX4 PCSK1 PCYT1A PDE1A PDE1C PDE3A PDE4B PDE6B PDE8A PDK1 PDK4 PDLIM3 PDPK1 PDPR PDYN PECR PEDS1-UBE2V1 PENK PER3 PEX1 PEX11A PEX11G PEX3 PEX7 PFAS PFKFB3 PGBD4 PHACTR1 PHC1 PHC3 PHEX PHF21B PHF8 PHKG1 PHLDB1 PHLPP1 PHLPP2 PHOSPHO2-KLHL23 PI16 PI4K2B PIAS4 PIGL PIGT PIGZ PIK3AP1 PIK3C2A PIK3C2B PIK3CB PIK3R1 PIK3R4 PIKFYVE PIP5K1A PITPNM3 PJA2 PKD1L2 PKD2 PKN2 PKP2 PLAAT5 PLBD2 PLCB2 PLCH1 PLCL1 PLD1 PLD5 PLEKHA1 PLEKHA7 PLEKHG3 PLEKHG4 PLEKHH1 PLEKHM3 PLIN1 PLIN5 PLK4 PLLP PLN PLP1 PLPP3 PLPPR1 PLPPR3 PLRG1 PLS1 PLVAP PLXNA3 PLXNB1 PLXNB3 PMEL PMS2 PNCK PNMA3 PNMA5 PNOC PNPLA4 POFUT4 POGZ POLI POLK POLR1B POLR2J3 POLR3E PON1 POU3F3 POU3F4 POU6F2 PPAN-P2RY11 PPEF1 PPFIA2 PPP1R16B PPP2R1B PPP2R3A PPP4R2 PPP4R4 PPTC7 PRAME PRDM5 PREX1 PREX2 PRIM1 PRKAA1 PRKAR2A PRKCQ PRLHR PRMT3 PRMT6 PRMT8 PROM2 PROX1 PROX2 PRR16 PRR18 PRR22 PRR5L PRRC1 PRRC2B PRRG1 PRRG3 PRSS12 PRSS22 PRSS35 PRTFDC1 PRUNE2 PSD2 PSD3 PSEN1 PTBP2 PTCH1 PTCH2 PTCHD1 PTER PTH2R PTK2 PTK7 PTN PTPDC1 PTPN11 PTPN13 PTPRC PTPRD PTPRE PTPRF PTPRO PTPRR PTPRZ1 PVRIG PWWP2A PXDN PXK PXYLP1 PYDC1 PYGO1 QKI RAB30 RAB3B RAB5A RAD51AP1 RAD54L2 RADX RAG1 RALYL RANBP3L RAPGEF4 RAPGEF5 RAPGEF6 RASA2 RASA3 RASAL1 RASEF RASGRF1 RASGRF2 RASSF4 RBL1 RBL2 RBM24 RBM3 RBP3 RC3H2 RCAN3 RCBTB1 RCN2 RCOR3 RDX REEP3 RELN REPS2 RETN REV3L RFC3 RFC5 RFFL RFX3 RGL1 RGP1 RGS1 RGS13 RGS16 RGS18 RGS20 RGS7BP RHOB RHOBTB3 RHOU RIF1 RIMBP3 RIMS3 RLBP1 RLF RNASE3 RNF111 RNF125 RNF169 RNF213 RNF217 RNF224 RNF39 RNPC3 ROBO1 ROCK2 ROR1 ROR2 RORB RP2 RPE65 RPGRIP1L RPH3A RPS6KA5 RRAGC RRH RSPRY1 RSRC1 RTEL1 RTL1 RTL4 RTL9 RTN4RL1 RTP1 RUFY2 RUMY4 RUNX1 RUNX2 RXYLT1 RYR1 RYR2 RYR3 S100Z SACS SALL1 SALL3 SAMD4B SAMD8 SAMHD1 SAMSN1 SASS6 SATB2 SAXO5 SAXO6 SBF1 SCAF8 SCAND3 SCD SCD5 SCG2 SCGN SCHIP1 SCIN SCN3B SCN5A SCN7A SCN8A SCRN3 SCUBE1 SCUBE3 SCYL2 SCYL3 SDHAF4 SEC14L5 SEC14L6 SEC31B SECISBP2L SEL1L SEL1L3 SELL SELP SEMA3B SEMA3D SEMA6A SEMA6D SENP6 SENP7 SENP8 SERINC5 SERPINE2 SERPINE3 SERPINI2 SERTAD4 SERTM1 SETD9 SF1 SFR1 SFRP2 SGCD SGCZ SGK1 SGK2 SGK3 SH3D19 SH3PXD2B SH3RF1 SH3TC2 SHANK1 SHC4 SHCBP1 SHISA2 SHISA6 SHISAL1 SHOX2 SHPK SHPRH SHROOM4 SIGLEC10 SIGLEC9 SIK2 SIK3 SIPA1L1 SIRPB1 SIX3 SKIC3 SLAIN1 SLAMF8 SLC10A4 SLC10A6 SLC10A7 SLC11A1 SLC11A2 SLC12A1 SLC13A3 SLC13A4 SLC13A5 SLC15A2 SLC16A7 SLC16A8 SLC18A1 SLC18A2 SLC1A2 SLC1A3 SLC22A15 SLC23A1 SLC23A2 SLC25A13 SLC25A21 SLC25A40 SLC25A46 SLC27A6 SLC2A10 SLC2A13 SLC2A14 SLC30A3 SLC30A4 SLC30A9 SLC31A2 SLC32A1 SLC35A3 SLC35A5 SLC35E2B SLC38A7 SLC38A8 SLC39A12 SLC39A9 SLC41A2 SLC45A3 SLC46A2 SLC47A2 SLC4A10 SLC4A4 SLC4A5 SLC5A7 SLC5A9 SLC67A2 SLC6A1 SLC6A11 SLC6A15 SLC6A3 SLC6A5 SLC6A6 SLC6A7 SLC7A10 SLC7A14 SLC7A2 SLC7A4 SLC9A3 SLC9A7 SLC9A8 SLC9B1 SLC9C2 SLCO1C1 SLF2 SLIT1 SLIT2 SLITRK1 SLITRK2 SLX4 SLX4IP SMARCAD1 SMIM13 SMIM43 SMN1 SMURF2 SMYD1 SNTG1 SNX12 SNX20 SNX27 SNX30 SNX4 SOCS6 SOD2 SORCS2 SORCS3 SOWAHB SOX14 SOX21 SOX5 SOX9 SP4 SP5 SP7 SPARCL1 SPATA13 SPATA22 SPATA25 SPATA6 SPDYE2B SPDYE3 SPEN SPG11 SPHKAP SPIN1 SPIN4 SPNS3 SPOCK3 SPON1 SPP1 SPRED2 SPRTN SPRY1 SPRY2 SPX SRBD1 SRC SRCIN1 SREBF1 SREBF2 SRFBP1 SRRM1 SRRM2 SSH2 SST SSTR3 ST18 ST6GALNAC2 ST7L STAG1 STAG3 STAM STARD7 STARD9 STC1 STK4 STKLD1 STOX1 STRN STT3B STXBP3 STXBP5 SULF1 SULT1C4 SUSD5 SVEP1 SYCE1 SYCE1L SYCP2L SYN3 SYNE3 SYNJ2 SYNPR SYPL2 SYT17 SYT6 SYTL1 SYTL2 TAC1 TADA2A TAF1 TAF13 TAF2 TAF9B TANK TARBP1 TAS2R14 TAS2R19 TAS2R20 TAS2R4 TAS2R5 TASOR2 TBC1D12 TBC1D16 TBC1D20 TBC1D26 TBC1D3H TBC1D8B TBCEL TBR1 TC2N TCF12 TCHH TCL1B TCP11L1 TCP11L2 TDRD9 TECPR1 TECTA TEKTIP1 TENM2 TERT TESK2 TET1 TET2 TET3 TEX15 TEX26 TFEC TFPI2 TGFA TGFBR1 TGFBRAP1 TH THBS2 THEM5 TIA1 TIAM1 TIAM2 TIGD4 TJP1 TLDC2 TLR1 TLR2 TLR3 TLR6 TMC1 TMC2 TMC7 TMCC3 TMED7 TMED7-TICAM2 TMED8 TMEFF1 TMEM121B TMEM128 TMEM132B TMEM135 TMEM144 TMEM150C TMEM161B TMEM165 TMEM168 TMEM17 TMEM171 TMEM196 TMEM200A TMEM215 TMEM220 TMEM231 TMEM235 TMEM37 TMEM38A TMEM38B TMEM47 TMEM63A TMEM64 TMEM98 TMOD2 TMPPE TMPRSS3 TMTC2 TMTC4 TNC TNFRSF11B TNFRSF13C TNFSF12-TNFSF13 TNFSF4 TNIK TNR TNS3 TOR1AIP1 TOX TP53BP2 TP53TG5 TPH1 TPPP TPSD1 TRAF1 TRAM1L1 TRAPPC10 TRAPPC8 TRDMT1 TRDN TREH TREML1 TRH TRIM2 TRIM45 TRIM46 TRIM52 TRIM54 TRIM59 TRIM61 TRIM62 TRIM74 TRIM9 TRMT10A TRMT11 TRMT13 TRPC1 TRPC5 TRPM1 TRPV3 TRPV6 TRRAP TSPAN32 TSPOAP1 TSSK4 TSSK6 TSTD2 TTBK2 TTC14 TTC23L TTC32 TTC8 TTF2 TTLL11 TTLL4 TTLL7 TTPA TTYH2 TUBA1A TUBB4A TUBGCP3 TUBGCP5 TUT4 TVP23C-CDRT4 TXLNB TXNDC16 TXNIP TYMS TYRP1 U2SURP UBFD1 UBR3 UBR4 UFL1 UGCG UGGT2 UGT8 UNC5CL UNC5D USO1 USP13 USP28 USP30 USP32 USP43 USP44 USP54 UTP20 UVRAG UVSSA VAT1L VAX1 VEGFA VGF VLDLR VMAC VN1R1 VPS13C VPS13D VPS4B VSTM2A VWA3B VWA7 VXN WASF3 WASHC4 WASHC5 WBP2NL WDFY3 WDFY4 WDPCP WDR11 WDR17 WDR20 WDR35 WDR44 WDR49 WDR72 WDR87 WDR91 WIF1 WIPF1 WNK3 WNT2 WNT5A WNT7A WNT7B WSB1 WSCD2 XIRP1 XPNPEP2 XRCC3 XRN1 XYLB XYLT1 YEATS2 YPEL2 ZBED3 ZBED6 ZBTB16 ZBTB25 ZBTB26 ZBTB37 ZBTB39 ZBTB43 ZC2HC1A ZC3H13 ZC3H6 ZCCHC12 ZCWPW2 ZDHHC11 ZDHHC2 ZDHHC20 ZDHHC9 ZFHX4 ZFP3 ZFP36 ZFP37 ZFP57 ZFX ZFYVE16 ZGRF1 ZIK1 ZIM2 ZKSCAN1 ZKSCAN4 ZKSCAN8 ZMAT1 ZMYM1 ZMYM2 ZMYM5 ZNF10 ZNF107 ZNF121 ZNF136 ZNF138 ZNF146 ZNF157 ZNF169 ZNF17 ZNF189 ZNF214 ZNF221 ZNF223 ZNF224 ZNF225 ZNF226 ZNF229 ZNF235 ZNF236 ZNF251 ZNF253 ZNF254 ZNF280D ZNF281 ZNF304 ZNF324B ZNF333 ZNF334 ZNF354B ZNF354C ZNF365 ZNF366 ZNF367 ZNF382 ZNF391 ZNF396 ZNF397 ZNF423 ZNF426 ZNF432 ZNF439 ZNF440 ZNF441 ZNF45 ZNF451 ZNF454 ZNF462 ZNF471 ZNF486 ZNF496 ZNF500 ZNF510 ZNF512B ZNF518A ZNF536 ZNF565 ZNF567 ZNF570 ZNF585A ZNF587 ZNF594 ZNF597 ZNF608 ZNF609 ZNF611 ZNF615 ZNF624 ZNF627 ZNF649 ZNF660 ZNF670 ZNF675 ZNF680 ZNF684 ZNF689 ZNF699 ZNF70 ZNF701 ZNF703 ZNF705A ZNF708 ZNF710 ZNF711 ZNF726 ZNF727 ZNF736 ZNF737 ZNF778 ZNF780B ZNF782 ZNF791 ZNF8 ZNF81 ZNF813 ZNF827 ZNF841 ZNF862 ZNF90 ZNRF3 ZSCAN20 ZSCAN23 ZSCAN30 ZSCAN31 ZSWIM6 ZZEF1

Column: pone.0102909.s008.xlsx-Cortex_DLB_UP_sig-Name
Caption: **Table S8**  DEG lists for RNAseq. (XLSX)  Click here for additional data file
Genes (221): ABO ACTR3B ADAMTS9 ADRA2B ALPL ANGPT2 ANGPTL7 ANKRD2 ANKRD37 APOC2 AQP1 ARHGAP18 ATAD3C ATP5MF-PTCD1 AURKC BOLA2 CABCOCO1 CABP7 CALB2 CATSPERG CCL2 CCN4 CCSER1 CD163 CD34 CD44 CETP CHI3L1 CHRFAM7A CHRM5 CLCNKA CLDN22 CLRN3 CNTN6 CPA2 CPLX2 CREB3L3 CREG2 CRYBA2 CRYBB2 CTAG2 CYP4F12 CYSLTR2 DACT2 DDR2 DDX11 DENND1C DERL3 DMBT1 EDNRA EGF EHF EN2 ENPEP EPN3 ERV3-1 ESPNL ETV4 F13A1 FAM167B FATE1 FCGBP FCGR2B FCGR3A FIBCD1 FLACC1 FYB1 GALNTL5 GAP43 GIPR GNG13 GPAT2 GPD2 GPR75-ASB3 GREM2 GRM1 GRP H2AB3 H2AC8 H4C8 HAMP HGFAC HILPDA HLA-DRB5 HMBOX1 HNF1A HOXD3 HSPA1B IER3 IGF2 IGLL5 IKBKE IL20RB IL32 IL6 ISY1-RAB43 KCNG1 KCNJ9 KHDC1L KIF5A KIF5C KIRREL1 KLHL36 KLK14 KLK7 LAMP5 LCN1 LCN10 LIF LILRB2 LILRB4 LRIT2 LYL1 MAD2L1 MCF2L2 MCHR1 MESP2 METTL27 MFNG MIA MICOS10-NBL1 MS4A14 MT1F MT1G MT1H MTPN MYBPC2 MYO9A MYRIP NABP1 NANOS2 NBPF11 NBPF3 NEB NEFH NEFM NHLH2 NKX3-1 NLGN4X NME1-NME2 NME8 NPC1L1 NPR1 NPR3 NQO1 NUPR1 OPRK1 PAX7 PAX8 PCDHA5 PDE6B PDYN PHACTR1 PIRT PKP4 PLA1A PLA2G3 PLA2G4A PMF1-BGLAP POMC PPAN-P2RY11 PPM1N PRH1 PTGES PTPN20 PTPRH RAD51D RAMP2 RAMP3 RAPGEF4 RASAL3 RBM14-RBM4 RELN RESP18 RFPL2 RGPD1 RGPD5 RGS16 RIMBP3C RNASE2 RNASEH1 RNF103-CHMP3 RNF212 RRAD RSPH3 SCN4B SELE SERPINA3 SERPINA5 SERPINF2 SLC17A6 SLC1A7 SLC4A11 SPACDR SPESP1 SRPX STBD1 STC1 STEAP3 SYT2 SYTL2 TAC3 TESPA1 THBS1 TLX2 TMED7-TICAM2 TMEM74 TMT1B TNNI3 TPSD1 TRPC4 TTC39A TTPA VAMP1 WDR64 WNT2 YBX2 ZNF397 ZNF417 ZNF683 ZP3

Column: pone.0102909.s008.xlsx-Cortex_DLB_DOWN_sig-Name
Caption: **Table S8**  DEG lists for RNAseq. (XLSX)  Click here for additional data file
Genes (392): ABCA6 ACACB ACCS ACER2 ACKR3 ACP6 ACTA2 ACTG2 ADAMTS18 ADGRF4 ADGRV1 ADORA2B AEBP1 AGT ALB ALDH1A1 ALDOB AMBP AMH AMY2A AMY2B AMZ1 ANKRD30B APOA2 APOC3 APOE APOH APOLD1 APOM AQP5 ARSF ASB2 ASPN ATP13A4 B3GNT8 B4GALT1 BDKRB2 BNC2 BTBD17 BTG2 C19orf18 C19orf33 C1QTNF4 C2 CA12 CACNG4 CARTPT CASQ2 CAVIN2 CC2D2B CCDC80 CCN2 CCRL2 CCT6B CDC50B CDH5 CEMIP CERCAM CFAP70 CFAP73 CFH CFHR1 CHAD CHRDL1 CHRNA1 CHST7 CLDND2 CLEC1A CLEC4A CLEC4E CLIC6 CMKLR2 CMTM8 CNGB3 CNN1 COL13A1 COL14A1 COL16A1 COL1A1 COL20A1 COL22A1 COL28A1 COL2A1 COL3A1 COL5A1 COL9A1 COL9A3 COLEC11 CPXM1 CPZ CRB1 CREB3L1 CRYGN CTSH CTSO CUEDC1 CXCL1 CXCL8 CYP1B1 CYP21A2 CYP2E1 CYP3A4 CYP4B1 DES DIPK1C DIRAS3 DLL4 DNAH6 DPY19L3 DRC1 DRC2 DRD4 DSP DUSP1 DUSP5 ECEL1 EFEMP1 EFHB EGFLAM EIF3CL EMID1 EMILIN3 ENPP3 EPHA2 ERG F11R F2RL1 FAAH2 FAM110D FAM20A FBLN2 FBXL8 FGF22 FGFR3 FGL1 FHL5 FMO2 FMO5 FMOD FOSL1 FOXD2 FOXF1 FOXH1 FREM2 FRMPD2 GADD45G GALNT4 GARIN1A GASK1A GC GJB2 GJB6 GLI1 GOLGA8B GPC4 GPC5 GPNMB GPR37 GPRC5A GRHL2 HABP2 HBB HES5 HLA-DMA HPSE2 HSD17B3 HSD17B8 HSPB6 HTR3A HTRA1 IGF2BP2 IGFBP3 IGFN1 IGSF9 IL18R1 IL33R IQGAP3 IRAG2 IRAK3 ITIH2 ITIH3 JPH2 KCNH8 KCNJ16 KIF19 KLF17 KLF4 KLK1 KLRC2 KLRC3 KRT18 KYAT3 L3HYPDH LAMB1 LENG8 LHCGR LKAAEAR1 LMOD1 LOC102724197 LRIG2 LRRC37A2 LRRC70 LTB LTBP1 MAEL MATN3 MCOLN3 MEGF11 MERTK MFAP4 MGP MLC1 MLPH MMD2 MME MMP14 MMP28 MOV10L1 MOXD1 MRAP MROH7 MTFP1 MXRA8 MYH11 MYH7 MYL9 MYO5B MYRF NAGS NEDD9 NEU4 NEXN NFKBID NLRP1 NNMT NOSTRIN NPEPL1 NR0B1 NTN1 NTRK2 NTSR2 NUP210L NXPH3 OGN OLFML2B OPALIN OPN5 OR7A5 ORM1 OSR1 OVOL2 OXTR PAMR1 PAPLN PCDH15 PCDHA6 PCDHB7 PCDHGA10 PCK1 PDE6H PDGFD PDGFRA PDK4 PEAR1 PECAM1 PEX11G PGR PLA2R1 PLBD2 PLIN5 PLN PLPP3 PMAIP1 PNP POLR2J3 POSTN PRB1 PRB2 PRDM1 PROB1 PRODH PRR29 PRSS55 PRX PSCA PTGDR PTPRQ PTPRZ1 RASA4 RASIP1 RASSF4 RGS22 RIMBP3 RLBP1 RNF144B ROR2 RYR3 S100P SAG SAPCD2 SCARA5 SCG3 SCGB1D2 SCNN1A SDC4 SDS SELL SERPINE2 SFRP2 SGCZ SGK2 SIK1 SIX1 SIX2 SIX3 SLC13A5 SLC14A1 SLC16A1 SLC16A6 SLC18B1 SLC1A2 SLC22A4 SLC22A6 SLC22A8 SLC22A9 SLC26A7 SLC29A4 SLC39A12 SLC5A9 SLC6A11 SLC7A10 SLCO1C1 SLPI SMOC1 SNORC SPDEF SPDYA SPON1 SPTLC3 SRARP SRGN SSPN SST STK32B SYCE1L TAGLN TAPBPL TBC1D3C TBX3 TENT5B THBD TIMP4 TLCD1 TMC2 TMEFF1 TMEM100 TMEM102 TMEM144 TMEM86A TMPRSS5 TNFRSF10D TNFRSF18 TNFRSF6B TNNI3K TOGARAM2 TPGS1 TRABD2A TRAF4 TRIM54 TSPAN15 TSPAN18 TTC16 TTLL6 TUBA3D TXNIP TYMS UPK1B USH1C UTY VCAN VCX VIPR2 VWA3A WDR86 WIF1 ZBBX ZC3H12A ZNF534 ZNF596 ZNF750 ZNF85 ZNRF3

Column: pone.0102909.s008.xlsx-Striatum_PD_DOWN-Symbol
Caption: **Table S8**  DEG lists for RNAseq. (XLSX)  Click here for additional data file
Genes (1034): ABCG5 ABRA ACCSL ACKR1 ACKR5 ACP4 ACSBG2 ACSM4 ACTA1 ACTBL2 ACTG2 ACTL7B ACTRT1 ACTRT2 ACTRT3 ACVRL1 ADAM15 ADAM29 ADAM7 ADAMDEC1 ADAMTS14 ADAMTS18 ADGRD2 ADH1C ADM5 ADRA2B AGAP4 AGPAT4 AGR2 AGTR2 AHRR AHSP AKAIN1 ALAS2 ALOXE3 ALPI ALPP AMN AMPD1 AMY1A AMY2A ANGPT2 ANGPT4 ANGPTL3 ANKRD18B ANO1 ANXA13 APOA2 APOA4 APOA5 APOF AQP12B AQP8 ARC ARHGAP36 ARL14 ARL4D ARMS2 ASB10 ASB9 ASTL ATAD3C ATF3 ATF7IP2 ATP4A ATP4B ATP6V1C2 ATXN3L AURKB AVP AVPR2 B3GNT6 BAG3 BCAS1 BCL6B BDKRB1 BDKRB2 BEND4 BEST2 BFSP2 BHLHE23 BLID BOLL BRS3 BST1 BTBD16 C10orf53 C11orf96 C16orf90 C1QTNF9B C1orf116 C1orf167 C1orf94 C20orf173 C2CD4A C2CD4B C2CD4D C2orf66 C3orf52 C4BPA C4orf17 C9 CA1 CA14 CA5A CABP5 CAGE1 CALCA CALCB CALML5 CAPN11 CAPN13 CAPN3 CAPN6 CARNS1 CASR CATSPER4 CATSPERZ CBX4 CBY3 CC2D2B CCDC166 CCDC27 CCDC54 CCDC70 CCL13 CCL14 CCL18 CCL19 CCL21 CCL26 CCL27 CCL3L1 CCL4L2 CCL8 CCN6 CCNE2 CCRL2 CD248 CD300LB CD5 CD70 CD80 CD83 CDA CDC42EP1 CDC42EP2 CDH1 CDK15 CDR2L CDX1 CDX2 CEACAM3 CEACAM6 CENPA CES4A CFHR3 CFP CFTR CGB2 CHADL CHCT1 CHODL CHP2 CHRNA1 CHRNA2 CHRNA3 CHRNA9 CHRNG CHST8 CIB3 CIDEA CIMAP1C CKLF-CMTM1 CKS2 CLCA1 CLCA2 CLDN19 CLDN20 CLDN5 CLEC12A CLEC18C CLEC2A CLEC3A CLRN2 CMTM5 CNGB1 CNP COL2A1 COL6A5 COL6A6 COL9A3 CORT COX4I2 COX6A2 COXFA4L2 COXFA4L3 CPA3 CPB1 CPB2 CRABP2 CREB5 CRISP2 CRNN CRP CRYBA4 CRYBB2 CRYGA CSF3 CSRP3 CST2 CST4 CST5 CSTL1 CT45A2 CT45A6 CTAG1A CTAGE1 CTRB1 CTRB2 CWH43 CXCL1 CXCL10 CXCL11 CXCL13 CXCL17 CXCL2 CXCL9 CXCR3 CYB5R2 CYLC1 CYP2A13 CYP2C8 CYP7A1 DAOA DAZ4 DAZL DBNDD2 DDIT3 DDX43 DEFA5 DEFB1 DEFB123 DHDH DHH DHRS2 DKK2 DLGAP5 DLK1 DMRT1 DMRT2 DMRT3 DMRTB1 DNAH17 DNAJA4 DNAJB1 DNAJB8 DNAJC5B DOK2 DPEP1 DPPA5 DSPP DTL DTX4 DUSP16 DUSP2 DUSP5 ECEL1 ECSCR EDDM3A EDDM3B EFCAB9 EGR1 EGR2 EGR4 EIF3CL ELF5 ELOVL1 EMILIN2 ENAM ENTHD1 EOMES EPB42 EPHB4 EPPIN-WFDC6 ERAP2 ERAS ERLN ESPNL F2 FABP2 FAM110D FAM151A FAM180A FAM187B FAM194C FAM222A FAM3D FAM43A FAM47C FAM47E-STBD1 FAM9A FBXL14 FBXO39 FCN1 FCRL3 FCRL5 FFAR1 FFAR3 FGF18 FGF19 FGF3 FKBP4 FLT4 FOLH1 FOLR3 FOSB FOXA2 FOXD2 FOXD3 FOXD4L5 FOXE3 FOXI2 FOXN2 FRMD1 FSD2 FTHL17 FUT7 FXYD4 G0S2 G6PC2 GAB4 GADD45G GAGE1 GAGE2A GAL GAL3ST1 GALR3 GAMT GARIN1B GARIN2 GARIN4 GATA1 GATA5 GBP6 GCGR GCM1 GCNT7 GDF3 GDNF GDPD4 GFI1B GFRA3 GGTLC2 GHRH GHSR GJA8 GJB1 GJB3 GJC2 GKN1 GLDN GLRA1 GNG8 GNRH2 GOLGA6L2 GPBAR1 GPR152 GPR174 GPR20 GPR3 GPR62 GPR78 GPRC5D GPX2 GPX5 GREM1 GREM2 GRM2 GTSF1 GYPB GYPE H1-1 H1-6 H2AP H2BW1 H3C14 HAPLN2 HBD HBEGF HBG1 HBM HCAR3 HDC HECW2 HEMGN HES4 HES7 HHIP HLA-DOB HLA-DQA2 HMGB4 HMX1 HMX2 HOXB13 HPX HSD17B2 HSPA1B HSPA6 HSPB1 HSPH1 HTR3B HTR3D HTR3E HYAL4 IER5 IFI6 IFIT1B IFNA1 IFNA13 IFNA6 IFNA8 IFNB1 IFNK IGFL2 IGLL1 IHO1 IKZF3 IL17C IL17F IL1RN IL31RA IL32 IL4 IL6 INHBA INS INSRR IQCN IRF1 IRGC IRX2 IRX3 ISG15 ISL1 ISL2 ISX ITK ITLN1 ITLN2 JSRP1 JUN KANK4 KBTBD8 KCNA10 KCNJ6 KCNK10 KCNK15 KCNK9 KCNU1 KDM4E KEL KHDC1L KHDC3L KIF14 KIFC1 KIR3DL2 KISS1 KISS1R KLF1 KLHL38 KLHL40 KLK13 KLK15 KLK2 KLK6 KNG1 KPRP KRT17 KRT18 KRT23 KRT27 KRT31 KRT32 KRT37 KRT6A KRT71 KRT72 KRT76 KRT77 KRT78 KRT81 KRT83 KRT84 KRT9 KRTAP10-1 KRTAP10-10 KRTAP12-1 KRTAP19-6 KRTAP3-1 KRTAP3-2 KRTAP4-7 KRTAP5-2 KRTAP5-3 KRTAP8-1 L1TD1 LALBA LAMB3 LAYN LBH LBX2 LCE1E LCE2D LCN15 LCN2 LCT LDB3 LENEP LGALS4 LGR6 LHCGR LHPP LHX1 LHX3 LHX5 LILRA3 LIPE LMX1A LPA LPAR1 LRRC52 LRRC63 LRRC8E LRRN4CL LRTM1 LTA LTB4R2 LY6K LYZL1 MAG MAGEA12 MAGEA6 MAGEC2 MAL MALL MBP MC5R MCAM MCM10 MEIOB METTL21C MFSD6L MICAL2 MISP MKI67 MMP13 MMP9 MOBP MOG MPZL2 MPZL3 MRGPRD MRGPRX4 MS4A1 MS4A15 MS4A3 MS4A8 MSC MTNR1A MUC12 MUC13 MUC15 MUC16 MUC21 MUC5B MUCL3 MUSTN1 MXD1 MYBL2 MYBPC2 MYCN MYH8 MYL1 MYL4 MYL7 MYLK2 MYMK MYO1D NAGS NANOGNB NANOS2 NCAPG NCR1 NECTIN1 NEDD8-MDP1 NEUROD1 NGB NGFR NHLH2 NIPAL1 NIPAL4 NKAIN1 NKPD1 NKX6-2 NLRP2 NLRP7 NME8 NOS3 NOTO NPAS4 NPB NPBWR2 NPPC NPR1 NPSR1 NR0B2 NR4A1 NR4A3 NRTN NT5C1B-RDH14 NTMT2 NTRK1 NTSR1 NUTM1 NUTM2A NUTM2G NXPE4 OASL OCM2 OIT3 OLIG1 OLIG2 OOEP OPALIN OPN4 OPN5 OR10A5 OR10H5 OR11A1 OR13J1 OR1A1 OR1D2 OR1E1 OR2AE1 OR2AK2 OR2F1 OR2K2 OR2L2 OR2L8 OR2M2 OR2M3 OR3A2 OR4A47 OR4A5 OR4C11 OR4F16 OR4F21 OR4N5 OR4S1 OR51E1 OR51Q1 OR52I2 OR56B1 OR5AU1 OR6B2 OR6V1 OR7C2 OR8H1 OR8S1 OTOR OTP OVOL2 OXT PADI3 PADI4 PAGE4 PAIP2B PAPOLB PAQR6 PAX2 PAX4 PCSK1 PDIA2 PDLIM1 PEAR1 PFN3 PGA5 PGF PGLYRP4 PHGR1 PHLDA2 PITX1 PITX2 PKP4 PLA1A PLA2G10 PLA2G2F PLA2G3 PLA2G4F PLCZ1 PLEKHG7 PLET1 PLLP PNMA5 PNOC POM121L2 POSTN POTEB POTEE POTEM POU2AF2 POU4F2 PPDPF PPP1R14A PPP1R15A PPP1R27 PPP3R2 PRAC1 PRAME PRAMEF17 PRAP1 PRDM14 PRDM9 PRG2 PRH1 PRIMA1 PRKCQ PRL PRLH PROKR1 PRR18 PRR20A PRR35 PRRX2 PRSS21 PRSS48 PSAPL1 PSCA PSG1 PSG3 PSG6 PSG9 PSMA8 PSORS1C2 PTGER1 PTGS2 PTK6 PTPRH PVALB QRFP RAB17 RAB6C RAET1E RASAL1 RASD1 RASIP1 RASL11A RAX2 RBM14-RBM4 RBMY1J RBP7 RCVRN RDH12 RDH8 RDM1 REC114 REM1 REN RETNLB RFPL2 RGS2 RGS4 RGSL1 RHAG RHBDL2 RHOXF2B RMI2 RNASE1 RND1 RNF113B RNF122 RNF151 RNF212 RNF223 ROS1 RPH3AL RPL3L RPS4Y2 RXFP4 S100A12 S100A5 S100P S1PR4 SAA4 SACK1A SACK1C SBK2 SBSN SCGB1A1 SCGB1D2 SCGB1D4 SCGB3A1 SCRT2 SCT SEBOX SEC14L5 SELE SELP SERPINA7 SERPINB3 SERPINC1 SERPINE1 SERPINH1 SFRP5 SFTA2 SFTPA1 SFTPC SH3TC2 SHCBP1L SHH SHISA2 SHISA6 SIGLEC1 SIGLEC15 SLAIN1 SLC10A1 SLC10A4 SLC13A1 SLC13A2 SLC17A6 SLC18A3 SLC22A12 SLC22A16 SLC22A24 SLC23A3 SLC25A52 SLC27A2 SLC2A14 SLC2A2 SLC2A7 SLC30A2 SLC31A2 SLC34A2 SLC39A2 SLC46A2 SLC4A1 SLC52A3 SLC5A4 SLC6A19 SLC6A3 SLCO1B1 SLCO6A1 SLFN12L SLFNL1 SMC1B SMCO3 SMIM21 SMIM9 SMPX SNX22 SOCS1 SOFU1 SOHLH1 SOX18 SOX30 SOX8 SPACA4 SPAG11B SPATA16 SPATA31A6 SPATA32 SPATS1 SPINK5 SPINK6 SPINK8 SPINK9 SPMAP1 SPRR2A SPTA1 SRD5A3 SSMEM1 SST STEAP1B STIMATE-MUSTN1 STMN4 STPG3 STRA8 SUCNR1 SVEP1 SYCP1 SYN3 SYNE4 SYNPO2L SYT8 TAAR9 TACR1 TACSTD2 TAF7L TAL2 TAS2R1 TAS2R31 TAS2R39 TAS2R46 TAS2R60 TBC1D3C TBL1Y TBX10 TBX2 TBX5 TBXT TCERG1L TCF15 TCIM TEAD4 TEDDM1 TENT5A TENT5C TEX12 TEX14 TEX38 TFAP2B TFAP2C TFDP3 TFF3 TGFB3 TGIF2LY TGM7 THRSP TIFAB TIGD3 TINAG TINAGL1 TLE6 TLX1 TM4SF1 TM4SF20 TMCO2 TMED6 TMEFF1 TMEM114 TMEM125 TMEM139 TMEM151A TMEM171 TMEM190 TMEM235 TMEM278 TMEM37 TMEM40 TMEM74B TMEM92 TMEM95 TMOD4 TMPRSS11E TMPRSS6 TMPRSS9 TNF TNFAIP6 TNFRSF6B TNFSF9 TNNC2 TNNI3 TOP2A TOPAZ1 TP53INP2 TPSAB1 TRAPPC3L TRARG1 TRAT1 TREH TRIM10 TRIM31 TRIM39-RPP21 TRIM43B TRIM49 TRIM49D2 TRIM60 TRIM71 TROAP TRPC3 TRPC7 TRPM1 TRPM5 TRPV5 TRPV6 TSPAN11 TSPAN15 TSPO2 TSPY2 TUBA3E TUBAL3 TXK TXNRD3 TYMS UBD UBE2C UCP1 UFSP1 UGT1A6 UGT2A2 UNC45B UNCX UPK1A USP17L2 UTF1 UTS2 VAX1 VCX VIL1 VSTM2B VWA2 WFDC10B WFDC2 WIPF1 WNT11 XIRP1 XKR7 ZAR1 ZC3H12A ZDHHC9 ZFAND2A ZFP57 ZNF10 ZNF442 ZNF488 ZNF536 ZNF560 ZNF676 ZNF729 ZNF77 ZNF789 ZSCAN10 ZSCAN31 ZSCAN5B

Column: pone.0102909.s006.xlsx-Cortex_PD_DOWN-Unnamed_1
Caption: and topologically significant genes populating the key pathways can be found in Tables S5, **S6**  DEGs on Key Pathways. (XLSX)  Click here for additional data file
Genes (203): A2M ACTA2 ACTC1 ACTG1 ACTG2 AGT AMBP ANGPT1 ANGPT2 ANGPTL4 ANXA5 ARPC3 ASCL1 ATF3 BAMBI BTG2 C7 C8A CAPN1 CAV1 CCL17 CCL3 CCL4 CCL8 CCN2 CCND1 CD36 CD44 CD55 CDC42 CDH1 CDH5 CDKN1A CEBPD CFB CLDN11 CLIC4 CNP COL1A2 COL4A5 CP CPS1 CSF1R CSF2RA CSPG4 CTNNA3 CTSL CXCL12 CXCL8 CYSLTR1 CYTH1 DAB2 DDIT3 DNAJB1 DOCK2 DSC3 EDN1 EGR1 EIF2AK3 ERBB3 FCGR2A FGB FGFR2 FLNA FLNB FN1 FOS FOSB FOXG1 FOXJ1 FZD10 FZD6 GAB1 GALC GNA13 GNAI1 GNAI2 GNG8 H1-4 H2AC20 H2BC21 H3-3B H4C5 HBEGF HDAC1 HERPUD1 HEY1 HEY2 HLA-DMA HLA-DRB1 HLA-DRB5 HMGB2 HMOX1 HSPA1A HSPA1B HSPA2 HSPA5 HSPA6 HTATIP2 ICAM2 ID3 IFNB1 IL13RA1 IL1A IL1B IL6 INSIG1 INSR IRAK4 ITGA2 ITGA5 ITGB4 ITK JAG1 JAM3 JUN JUNB LAMP2 LEPR LIFR LIPE LRP6 LTF MAFF MAG MBP MET MMP10 MMP14 MPL MST1 MYH11 MYH3 MYL12A MYL3 MYLK MYLK3 MYRF NEK7 NFKBIA NKX2-2 NKX6-2 NOTCH1 NQO1 OLIG2 ONECUT2 OSMR PDGFD PDGFRA PDK4 PECAM1 PER2 PLA2G4C PLAT PLD1 PLIN1 PLP1 PPP1R14A PPP1R15A PRKACB PRKCQ PROM1 PROX1 PSEN1 PTGES3 PTGS2 PTPN1 PTPRF S1PR3 SCD SCGB3A1 SERPINA3 SERPINE1 SIRT2 SLCO1A2 SLCO1C1 SNAI2 SORT1 SOX10 SOX8 SPARC STAT3 STAT5A TGFA TIMP1 TJP2 TLN1 TNC TOB1 TP63 TPM1 TREX1 TTR UCP2 UGT8 VAMP3 VCAM1 VCAN VIM VWF WNT4 YWHAZ ZNF488
